Paper: PMC10703731
Source: Rummagene, which extracts columns of genes from supplementary tables. Genes are given as human symbols even where the study used another organism, and not in the table's order.

Column: main.nxml--F; main.nxml--Benchmark
Caption: of the Wilcoxon’s rank sum test comparing GBAEF with other methods are presented in **Table 3**  Results of Wilcoxon’s rank sum testF1F2F3F4F5F6F7F8F9F10F11F12Total
Genes (10): F7 ATP5PF F12 F11 F3 F10 F5 F8 F2 F9
